Paper: PMC3380858
Source: Rummagene, which extracts columns of genes from supplementary tables. Genes are given as human symbols even where the study used another organism, and not in the table's order.

Column: pone.0039088.s004.xlsx-Sheet1-Gene_Symbol
Caption: **Table S4**  The most highly differentially expressed genes (1000 of 54,000 or 1.85% genes in the array) represented by the red circles in Figure 3C . These genes are compared to the overall mean across all cell lines with FDR adjusted P<0.0001.(XLSX)  Click here for additional data file
Genes (698): AASS, ABCB7, ABHD12B, ACADSB, ACER3, ACOT7, ACOX1, ACSBG1, ACTA1, ACTR3B, ADGRG2, ADSL, AFG2A, AGFG1, AGGF1, AGPS, AGTPBP1, AIG1, ALDH1A2, ALS2, ANKEF1, ANLN, ANO5, AP1S3, AP5Z1, APC, APCDD1L, APOA2, APOBEC3B, APOOL, AQP3, AREG, ARHGAP18, ARHGAP29, ARHGEF10, ARID5B, ARPC5L, ARSJ, ASAP1, ASB1, ASCC3, ASMTL, ASPM, ATIC, ATP1A2, ATP8A1, AURKA, AUTS2, AXL, B3GNT7, BACE2, BAX, BBOF1, BBS9, BCAT1, BCL11A, BCL2, BEND3, BEND4, BGN, BICC1, BMAL2, BMP5, BMPR1A, BOLA2, BRCC3, BUB1, C11orf87, C14orf132, C1GALT1, C22orf39, C2CD5, C9orf40, CA12, CA14, CALB1, CALCRL, CAND2, CAP2, CBS, CBX3, CCDC141, CCDC169, CCM2L, CCNB1, CCNE1, CCNG1, CCNYL1, CCSAP, CCT3, CCT7, CD164, CD22, CDC23, CDC6, CDH10, CDK1, CDK12, CDK6, CDKN2A, CELF5, CEMIP, CENPE, CENPN, CEP55, CERS6, CFAP20DC, CFAP298, CHAC2, CHCHD2, CHML, CHMP1B, CHST15, CHST9, CKM, CKMT1A, CKS1B, CKS2, CLTRN, CNKSR2, CNTNAP4, COBL, COCH, COL13A1, COL1A2, COL24A1, COL5A1, COL6A3, COLGALT2, COX6A1, CPAP, CR1L, CRABP1, CRLF3, CSE1L, CSTF2, CT83, CTPS1, CTPS2, CTSB, CXADR, CXXC5, CYCS, DAB1, DACH1, DCLK1, DDX18, DDX21, DDX31, DENND1B, DEPDC1, DEPDC1B, DFFA, DHTKD1, DIAPH2, DKK3, DLC1, DMRT1, DNAAF4, DNAH14, DPH5, DPP7, DPPA2, DPPA4, DPPA5, DRAXIN, DYNC1I1, ECT2, EEF1E1, EGF, EHD2, EID1, EIF1AX, EIF2S3, EIF3B, ELOVL6, EME1, EML1, EMP1, ENOSF1, ENPP1, ENSA, ENTREP1, EPHA1, EPHA5, EPRS1, ERAP1, ERI2, ERVH48-1, FABP7, FAM169A, FAM221A, FANCI, FANCM, FAR2, FASTKD1, FASTKD4, FBN3, FBXL13, FBXO22, FBXO28, FBXO6, FDFT1, FGD4, FGF19, FGF4, FGFR1, FILIP1, FKBP4, FLVCR1, FN1, FOS, FOXH1, FOXP2, FRAS1, FUS, FUT9, FXR1, FZD3, G2E3, GABRB3, GABRG3, GABRP, GAL, GART, GAS7, GCDH, GCH1, GCLC, GCLM, GCNT2, GDAP1L1, GDF3, GDPD1, GEMIN5, GIGYF2, GKAP1, GLRB, GNAL, GPATCH4, GPM6A, GPR176, GPR19, GPR27, GPR37, GSPT2, GSTCD, GSTM5, GTF2A2, GTF2E1, GYG2, HACL1, HAUS6, HBA1, HBB, HBE1, HBG1, HDAC8, HEY2, HIGD1A, HIP1, HNRNPA1, HNRNPU, HOXA5, HOXC6, HSD17B12, HSPA2, HSPA4, HSPA4L, HSPA9, HSPD1, IGDCC3, IGF2BP3, IGFBP4, IGFBP5, IGFBPL1, IGSF11, IL17RD, IL20RA, INA, INSM1, INTS13, IPO7, IQGAP2, IRX2, ITGA4, ITGA8, ITGAV, ITSN1, JADE1, JARID2, JPH3, KATNB1, KCNG3, KCNN2, KCNQ2, KCNQ5, KCNV1, KDM6B, KIF14, KIF18A, KIF21A, KIF23, KIF3A, KLHL1, KLHL31, KLHL6, KLHL7, KRAS, L1TD1, LACTB, LAMP1, LARP4, LDHA, LHX2, LIN28A, LMF1, LMNB1, LOXL2, LPAR4, LRRC8B, LRRIQ3, LSM4, LY75, LYRM7, M6PR, MAD2L1, MAFB, MAGEA4, MAN1A2, MANEAL, MAP2, MARK1, MBD2, MCM8, MCOLN3, MDM2, MDN1, ME2, MED7, MEIOC, MEIS2, METTL21A, MGST1, MID1IP1, MIOS, MMAB, MOB3B, MOB4, MPDU1, MPHOSPH9, MRPL1, MRPS25, MRS2, MTFR1, MTHFD2, MTHFD2L, MUC4, MXRA5, MYBL1, MYCN, MYEF2, MYH6, MYL2, MYL3, MYLIP, MYOM2, MYOZ2, NANOG, NAV1, NCAPG, NDC1, NDUFS1, NDUFS6, NDUFS7, NEB, NEDD4, NEGR1, NES, NFE2L3, NIP7, NKAIN4, NLGN1, NLN, NMRK2, NMU, NOP2, NPR3, NR2F2, NRDC, NT5E, NUDT16, NUF2, NUP205, NUP210, ODC1, OLFM1, OPN3, OR51E2, ORC6, OSBPL10, OSBPL11, OSBPL8, OTX2, OXCT1, OXSM, PACRGL, PAIP2B, PAMR1, PARP1, PARP8, PARPBP, PCDH8, PCDH9, PCDHA1, PCDHB2, PCDHB5, PCSK9, PDCD2, PDE12, PDGFA, PDGFC, PDHA1, PDSS1, PELI1, PFAS, PFKFB2, PHC1, PHF21B, PHKA1, PHLDA2, PIK3R3, PIM2, PIMREG, PIPOX, PIWIL2, PLAUR, PLCH1, PLCXD2, PLD6, PLEKHH1, PLN, PLP1, PMAIP1, PNMA2, PNO1, PNPLA8, PNPT1, POLR3B, POLR3E, POLR3G, POT1, POU5F1, POU5F1B, PPAT, PPM1B, PPM1K, PPP1R1A, PPP2R1B, PRC1, PRKAA2, PRKX, PRODH, PROK2, PROSER1, PRPF38B, PRPS1, PRR11, PSME4, PSMG4, PTCD3, PTCH1, PTGER4, PTGES, PTGR3, PTPRZ1, PUS7L, QPRT, QSOX2, QTRT1, RAB20, RAB27B, RAC3, RAP2B, RASEF, RBBP5, RBM24, RBM26, RBM46, RBMXL1, RBPMS2, RECQL, RHNO1, RIMKLB, RLIG1, RLIM, RMND5A, RNASEH1, RNF125, RNFT2, ROR1, RPE, RPL27A, RPL35A, RPRD1A, RPS11, RPS24, RPS4Y1, RPS6KA6, RPUSD3, RRAS2, RRS1, RUBCNL, RUMY1, RUNX1, RWDD2B, S100A16, S100A6, SALL1, SALL4, SBK1, SBNO1, SCAF4, SCARA3, SCG3, SCGB3A2, SDK2, SECISBP2, SEMA3F, SEMA6A, SEPHS1, SERBP1, SERPINB9, SERTAD4, SEZ6L2, SFXN4, SGCG, SHCBP1, SHISA3, SHROOM3, SLAIN1, SLC10A4, SLC27A5, SLC35G1, SLC4A11, SLC6A15, SLC7A3, SLC7A8, SLITRK5, SMARCA2, SMC2, SMN1, SNORC, SNRPA1, SNRPN, SOX2, SOX6, SOX9, SP8, SPANXA1, SPATA17, SPATA18, SPC25, SPIN3, SPOCK3, SPRTN, SPTLC2, SPX, SQLE, SSTR1, STAU2, STC1, STK26, STK38L, STK4, STRAP, STRBP, STT3B, STX6, STYK1, SULT1E1, SYNJ2BP, SYT1, SYT11, SYTL2, TACC3, TAF4B, TAFA4, TAFA5, TBC1D31, TBCE, TCF7L1, TDG, TDRD12, TENT5C, TERF1, TEX9, TGFBI, TGIF1, TIAM1, TIGAR, TM7SF3, TM9SF3, TMEM132B, TMEM170B, TMEM176B, TMEM177, TMEM232, TMEM255A, TMEM33, TNFRSF10A, TNNC1, TNNT2, TNS1, TPM1, TPTE, TRAF3, TRAPPC13, TRIM14, TRIM37, TRIM6, TRIML2, TRNP1, TRNT1, TRPM8, TSHZ2, TSPAN2, TTC19, TTK, TTLL12, TTN, TUBB2B, TUFM, UBE2C, UBE2G1, UBE2QL1, UBE2T, UBR5, UBXN1, UGGT1, UGP2, UNC13A, UNC5D, UNKL, UQCC6, URB1, USP31, USP44, UTF1, UTP4, VAMP1, VANGL2, VARS1, VAT1L, VRK1, VSNL1, VWA5A, WDHD1, WDR3, WDR72, WLS, WNK3, XPO7, YIPF6, YKT6, YRDC, ZFP42, ZFR2, ZIC2, ZIC3, ZMAT3, ZMYM1, ZNF107, ZNF207, ZNF208, ZNF257, ZNF273, ZNF398, ZNF415, ZNF436, ZNF492, ZNF518A, ZNF560, ZNF566, ZNF57, ZNF578, ZNF600, ZNF677, ZNF678, ZNF682, ZNF703, ZNF721, ZNF738, ZNF844, ZNF93, ZSCAN10, ZWILCH, ZXDB

Column: pone.0039088.s005.xls-1_UpPGCvsESC-Gene_Symbol
Caption: **Table S5**  Complete list of differentially expressed genes in EGCs, ESCs, IPSCs, and ECCs compared to PGCs. (XLS)  Click here for additional data file
Genes (71): ALDH1A2, APCDD1L, ARID5B, BBOF1, BCL2, BGN, BICC1, CD22, CDK6, CKM, CNTNAP4, COL1A2, COL5A1, COL6A3, COX6A1, DACH1, DLC1, DMRT1, EHD2, EMP1, FBN3, FOS, GSTM5, HBB, HBE1, HOXA5, HOXC6, IGFBP5, ITGA8, KDM6B, KLHL31, LHX2, LMF1, MAFB, MAP2, MEIS2, MXRA5, MYH6, MYL2, MYL3, MYOM2, MYOZ2, NKAIN4, NPR3, NR2F2, PCDH9, PDGFC, PLD6, PLN, PPP1R1A, PTGR3, RLIM, RUNX1, RWDD2B, S100A6, SGCG, SMARCA2, SOX6, SULT1E1, TENT5C, TGFBI, TMEM176B, TNNC1, TNNT2, TNS1, TPM1, TSHZ2, TTN, WLS, ZNF436, ZNF703

Column: pone.0039088.s005.xls-2_UpESCvsPGC-Gene_Symbol; pone.0039088.s005.xls-2_UpESCvsPGC-Gene_Symbol_1
Caption: **Table S5**  Complete list of differentially expressed genes in EGCs, ESCs, IPSCs, and ECCs compared to PGCs. (XLS)  Click here for additional data file
Genes (445): AASS, ABCB7, ABHD12B, ACER3, ACOT7, ACOX1, ACTR3B, ADSL, AFG2A, AGFG1, AGPS, AGTPBP1, AIG1, ALS2, ANKEF1, ANLN, ANO5, AP5Z1, APOA2, APOBEC3B, APOOL, ARHGEF10, ARPC5L, ASCC3, ASMTL, ASPM, ATIC, ATP1A2, AURKA, AUTS2, B3GNT7, BAX, BBS9, BCAT1, BCL11A, BEND3, BEND4, BMPR1A, BUB1, C1GALT1, C2CD5, CA14, CALB1, CBS, CCDC141, CCDC169, CCM2L, CCNB1, CCNE1, CCNG1, CCNYL1, CCSAP, CCT3, CCT7, CD164, CDC6, CDK1, CDK12, CDK6, CELF5, CENPE, CENPN, CEP55, CERS6, CFAP20DC, CFAP298, CHAC2, CHML, CHST9, CKS1B, CKS2, CNKSR2, COBL, COCH, COL13A1, CPAP, CR1L, CRABP1, CRLF3, CSE1L, CSTF2, CT83, CTPS2, CXADR, CYCS, DCLK1, DDX18, DDX21, DDX31, DEPDC1, DEPDC1B, DFFA, DHTKD1, DIAPH2, DNAH14, DPH5, DPPA2, DPPA4, DPPA5, DRAXIN, ECT2, EEF1E1, EGF, EIF2S3, EIF3B, ELOVL6, EME1, EML1, ENPP1, ENSA, ENTREP1, EPHA1, EPRS1, ERI2, ERVH48-1, FABP7, FAM169A, FAM221A, FANCI, FANCM, FAR2, FASTKD1, FASTKD4, FBXO22, FBXO28, FDFT1, FGD4, FGF4, FGFR1, FILIP1, FKBP4, FLVCR1, FOXH1, FRAS1, FUT9, FXR1, FZD3, G2E3, GABRB3, GABRP, GAL, GART, GCDH, GCH1, GCLC, GCLM, GCNT2, GDF3, GDPD1, GEMIN5, GIGYF2, GNAL, GPATCH4, GPM6A, GPR176, GPR19, GPR27, GSPT2, GSTCD, GTF2A2, GTF2E1, GYG2, HACL1, HAUS6, HDAC8, HEY2, HIGD1A, HIP1, HNRNPU, HSD17B12, HSPA2, HSPA4, HSPA4L, HSPA9, HSPD1, IGDCC3, IGF2BP3, IGFBPL1, IL17RD, INA, INTS13, IPO7, IQGAP2, IRX2, ITSN1, JADE1, JARID2, JPH3, KCNG3, KCNN2, KCNQ2, KIF14, KIF18A, KIF23, KIF3A, KLHL7, KRAS, L1TD1, LACTB, LARP4, LIN28A, LMNB1, LRRC8B, LSM4, LY75, LYRM7, M6PR, MAD2L1, MAGEA4, MARK1, MBD2, MCM8, MCOLN3, MDM2, MDN1, ME2, MED7, MEIOC, METTL21A, MGST1, MID1IP1, MIOS, MOB3B, MOB4, MPHOSPH9, MRPL1, MRPS25, MRS2, MTFR1, MTHFD2, MUC4, MYBL1, MYCN, MYEF2, NANOG, NCAPG, NDC1, NDUFS1, NDUFS7, NEB, NES, NFE2L3, NIP7, NLGN1, NLN, NMRK2, NMU, NRDC, NUDT16, NUF2, NUP205, NUP210, OLFM1, ORC6, OSBPL10, OSBPL8, OTX2, PAIP2B, PARP1, PARPBP, PCDH8, PCDHB2, PCDHB5, PCSK9, PDCD2, PDE12, PDGFA, PDHA1, PDSS1, PELI1, PFAS, PFKFB2, PHC1, PHF21B, PHLDA2, PIM2, PIMREG, PIPOX, PLCH1, PLCXD2, PLEKHH1, PLP1, PMAIP1, PNMA2, PNO1, PNPT1, POLR3E, POLR3G, POT1, POU5F1B, PPAT, PPM1B, PPP2R1B, PRC1, PRKX, PRODH, PROK2, PROSER1, PRPF38B, PRPS1, PRR11, PSME4, PSMG4, PTCD3, PTCH1, PTPRZ1, PUS7L, QSOX2, RAB20, RAP2B, RASEF, RBM26, RBM46, RBMXL1, RBPMS2, RECQL, RHNO1, RIMKLB, RLIG1, RMND5A, RNASEH1, RNF125, RNFT2, ROR1, RPE, RPRD1A, RPS24, RPS4Y1, RPS6KA6, RRAS2, RRS1, RUBCNL, SALL1, SALL4, SBK1, SBNO1, SCAF4, SCG3, SCGB3A2, SECISBP2, SEMA6A, SEPHS1, SERBP1, SERPINB9, SEZ6L2, SHCBP1, SHROOM3, SLAIN1, SLC4A11, SLC6A15, SLC7A3, SLC7A8, SMC2, SNRPA1, SNRPN, SOX2, SPC25, SPIN3, SPTLC2, STAU2, STK26, STK4, STRBP, STX6, STYK1, SYNJ2BP, SYT1, TACC3, TAF4B, TAFA4, TAFA5, TBC1D31, TBCE, TCF7L1, TDG, TDRD12, TERF1, TEX9, TGIF1, TIAM1, TIGAR, TM7SF3, TM9SF3, TMEM132B, TMEM177, TMEM232, TMEM33, TNFRSF10A, TRIM14, TRIM37, TRIM6, TRIML2, TSPAN2, TTC19, TTK, TUBB2B, TUFM, UBE2C, UBE2G1, UBE2T, UBR5, UGGT1, UGP2, UNC5D, UNKL, URB1, USP31, USP44, UTF1, UTP4, VAMP1, VANGL2, VARS1, VRK1, VSNL1, VWA5A, WDHD1, WDR3, WDR72, WNK3, YIPF6, ZFP42, ZFR2, ZIC2, ZIC3, ZMYM1, ZNF107, ZNF207, ZNF273, ZNF398, ZNF415, ZNF518A, ZNF560, ZNF57, ZNF578, ZNF600, ZNF677, ZNF678, ZNF682, ZNF721, ZNF738, ZNF844, ZNF93, ZSCAN10, ZWILCH

Column: pone.0039088.s005.xls-3_UpPGC_vs_EGC-Gene_Symbol
Caption: **Table S5**  Complete list of differentially expressed genes in EGCs, ESCs, IPSCs, and ECCs compared to PGCs. (XLS)  Click here for additional data file
Genes (133): AASS, ACTA1, ADGRG2, ALDH1A2, ATP1A2, ATP8A1, AURKA, BBOF1, BCL2, C22orf39, C2CD5, CAND2, CAP2, CCNB1, CD22, CENPN, CHML, CKM, CNTNAP4, CPAP, CTPS1, DACH1, DCLK1, DDX31, DIAPH2, DMRT1, DPPA4, DPPA5, FAM169A, FASTKD1, FBN3, FGFR1, FLVCR1, FRAS1, FXR1, GABRB3, GART, GCNT2, GKAP1, GPATCH4, GSTM5, HBB, HBE1, IL17RD, IQGAP2, JADE1, KIF14, KLHL31, LHX2, LIN28A, LMF1, LMNB1, LSM4, MAP2, MYCN, MYEF2, MYH6, MYL2, MYL3, MYOM2, MYOZ2, NANOG, NCAPG, NDUFS6, NKAIN4, NMU, NOP2, ODC1, ORC6, OXCT1, PARP1, PCDH9, PCDHB5, PDGFA, PFAS, PLEKHH1, PLN, PLP1, POLR3B, POLR3G, PPM1K, PPP1R1A, PRPF38B, PRPS1, PSME4, PTCD3, PTPRZ1, RASEF, RBM24, RNFT2, ROR1, RRS1, SBK1, SCAF4, SDK2, SEMA6A, SFXN4, SGCG, SLC4A11, SLC7A3, SNRPN, SOX2, SOX6, STT3B, SULT1E1, SYTL2, TACC3, TAF4B, TENT5C, TERF1, TNNC1, TNNT2, TPM1, TRIM14, TTK, TTN, TUBB2B, UBE2QL1, UGP2, UNC5D, URB1, VAT1L, VRK1, WDR72, XPO7, ZFP42, ZFR2, ZNF207, ZNF518A, ZNF682, ZNF703, ZNF721, ZWILCH

Column: pone.0039088.s005.xls-4_UpEGCvs_PGC-Gene_Symbol
Caption: **Table S5**  Complete list of differentially expressed genes in EGCs, ESCs, IPSCs, and ECCs compared to PGCs. (XLS)  Click here for additional data file
Genes (67): AGFG1, AGPS, AQP3, AREG, ARHGAP29, ARID5B, ASAP1, ASMTL, AXL, BCAT1, BICC1, C14orf132, CA12, CD164, CEMIP, CHCHD2, COL1A2, COL5A1, COL6A3, COX6A1, CTSB, CXADR, CXXC5, DDX18, EIF2S3, EMP1, FDFT1, FN1, GPR176, HSPA2, HSPD1, IGFBP4, IGFBP5, IPO7, ITGAV, KRAS, LAMP1, LDHA, LOXL2, ME2, MED7, MGST1, MPDU1, NDUFS7, NPR3, NT5E, OSBPL10, PACRGL, PAMR1, PLAUR, PTGES, RAB20, RAB27B, RBM26, RPE, RPRD1A, RPS4Y1, S100A16, S100A6, SEZ6L2, SPTLC2, STC1, TGFBI, TGIF1, TM9SF3, UGP2, WLS

Column: pone.0039088.s005.xls-5_UpPGCvs_IPSC-Gene_Symbol
Caption: **Table S5**  Complete list of differentially expressed genes in EGCs, ESCs, IPSCs, and ECCs compared to PGCs. (XLS)  Click here for additional data file
Genes (150): ACTA1, ADGRG2, ALDH1A2, APCDD1L, AQP3, AREG, ARHGAP29, ATP1A2, AXL, BACE2, BBOF1, BCL2, BGN, C14orf132, CA14, CALB1, CD22, CELF5, CEMIP, CHST15, CKM, CNTNAP4, COBL, COL13A1, COL1A2, COL5A1, COL6A3, CXXC5, DCLK1, DKK3, DLC1, DMRT1, DPPA2, DPPA4, DPPA5, EHD2, FBN3, FGF4, FN1, FOS, GABRB3, GABRP, GAS7, GCNT2, GPR176, GPR19, GPR27, GSTM5, HBB, HBE1, HEY2, HOXA5, HSPA2, IGDCC3, IGFBP4, IGFBP5, IGFBPL1, IL17RD, IQGAP2, ITGA8, JARID2, KLHL31, LHX2, LIN28A, LMF1, LOXL2, MAFB, MXRA5, MYCN, MYH6, MYL2, MYL3, MYOM2, MYOZ2, NANOG, NAV1, NES, NKAIN4, NMRK2, NMU, NPR3, NR2F2, NT5E, PAIP2B, PAMR1, PCDH9, PCDHB2, PCDHB5, PDGFA, PHLDA2, PIWIL2, PLAUR, PLN, PPP1R1A, PSME4, PTGES, QPRT, RAB20, RAB27B, RASEF, RBPMS2, ROR1, RPS11, S100A16, SALL4, SCAF4, SCGB3A2, SDK2, SEMA3F, SEMA6A, SERPINB9, SEZ6L2, SGCG, SLC7A3, SLC7A8, SOX9, STC1, STT3B, SULT1E1, SYTL2, TAFA5, TCF7L1, TDRD12, TENT5C, TIAM1, TMEM176B, TNNC1, TNNT2, TNS1, TPM1, TRNP1, TSHZ2, TTN, TUBB2B, UBE2QL1, UGP2, UNC13A, UNC5D, UTF1, VAT1L, WDR72, XPO7, ZFP42, ZFR2, ZNF415, ZNF518A, ZNF677, ZNF682, ZNF703, ZNF844

Column: pone.0039088.s005.xls-6_UpIPSCvs_PGC-Gene_Symbol
Caption: **Table S5**  Complete list of differentially expressed genes in EGCs, ESCs, IPSCs, and ECCs compared to PGCs. (XLS)  Click here for additional data file
Genes (388): AASS, ABCB7, ACADSB, ACER3, ACOT7, ACOX1, ACTR3B, ADSL, AFG2A, AGFG1, AGPS, AGTPBP1, AIG1, ALS2, ANLN, ANO5, AP1S3, APC, APOOL, ARHGAP18, ARID5B, ARPC5L, ARSJ, ASAP1, ASB1, ASCC3, ASPM, ATIC, ATP8A1, AURKA, AUTS2, BAX, BCAT1, BCL11A, BEND3, BICC1, BMAL2, BMP5, BRCC3, BUB1, C11orf87, C1GALT1, C22orf39, C9orf40, CALCRL, CAP2, CBS, CBX3, CCDC169, CCNB1, CCNE1, CCNG1, CCNYL1, CCSAP, CCT3, CCT7, CD164, CDC23, CDC6, CDH10, CDK1, CDK12, CDK6, CDKN2A, CENPE, CENPN, CEP55, CERS6, CFAP298, CHAC2, CHCHD2, CHML, CHST9, CKS1B, CKS2, CNKSR2, COCH, COLGALT2, COX6A1, CPAP, CRLF3, CSE1L, CSTF2, CTPS1, CXADR, CYCS, DDX18, DDX21, DDX31, DENND1B, DEPDC1, DEPDC1B, DFFA, DHTKD1, DIAPH2, DNAAF4, DNAH14, DPH5, DPP7, DYNC1I1, ECT2, EEF1E1, EIF2S3, EIF3B, ELOVL6, EME1, EML1, EMP1, ENOSF1, ENSA, EPHA5, EPRS1, ERAP1, ERI2, FABP7, FAM169A, FAM221A, FANCI, FANCM, FAR2, FASTKD1, FASTKD4, FBXL13, FBXO22, FBXO28, FBXO6, FDFT1, FGD4, FKBP4, FLVCR1, FOXP2, FUT9, FXR1, FZD3, G2E3, GABRG3, GAL, GART, GCDH, GCH1, GCLC, GCLM, GDPD1, GEMIN5, GLRB, GPATCH4, GPM6A, GPR37, GSPT2, GSTCD, GTF2E1, HACL1, HAUS6, HDAC8, HIGD1A, HIP1, HNRNPU, HSD17B12, HSPA4, HSPA4L, HSPA9, HSPD1, IGF2BP3, IL20RA, INTS13, IPO7, ITGA4, ITGAV, ITSN1, JADE1, KATNB1, KCNQ5, KCNV1, KIF14, KIF18A, KIF21A, KIF23, KIF3A, KLHL1, KLHL6, KLHL7, KRAS, LACTB, LAMP1, LARP4, LDHA, LMNB1, LRRC8B, LRRIQ3, LSM4, LYRM7, M6PR, MAD2L1, MAN1A2, MAP2, MARK1, MCM8, MDM2, ME2, MED7, METTL21A, MGST1, MID1IP1, MIOS, MMAB, MOB3B, MOB4, MPDU1, MPHOSPH9, MRPL1, MRPS25, MRS2, MTFR1, MTHFD2, MTHFD2L, MYBL1, MYEF2, NCAPG, NDC1, NDUFS1, NDUFS7, NEDD4, NEGR1, NIP7, NLN, NUDT16, NUF2, NUP205, NUP210, ODC1, OPN3, OR51E2, ORC6, OSBPL11, OSBPL8, OXCT1, OXSM, PACRGL, PARP1, PARP8, PARPBP, PDCD2, PDE12, PDGFC, PDHA1, PDSS1, PFAS, PHKA1, PIK3R3, PIMREG, PLCH1, PLCXD2, PLD6, PLP1, PMAIP1, PNO1, PNPLA8, PNPT1, POLR3B, POLR3E, POLR3G, POT1, PPAT, PPM1B, PPM1K, PPP2R1B, PRC1, PRKAA2, PRKX, PROSER1, PRPS1, PRR11, PTCD3, PTCH1, PTGER4, PTGR3, PTPRZ1, PUS7L, QSOX2, QTRT1, RAC3, RAP2B, RBBP5, RBM24, RBM26, RBMXL1, RECQL, RHNO1, RIMKLB, RLIG1, RLIM, RMND5A, RNASEH1, RPE, RPL27A, RPL35A, RPRD1A, RPS24, RPS4Y1, RPS6KA6, RPUSD3, RRAS2, RRS1, RWDD2B, S100A6, SBNO1, SEPHS1, SERBP1, SFXN4, SHCBP1, SLAIN1, SLC27A5, SLC35G1, SLC4A11, SLC6A15, SLITRK5, SMC2, SMN1, SNORC, SNRPA1, SOX2, SPATA18, SPC25, SPIN3, SPOCK3, SPRTN, SPTLC2, SQLE, STAU2, STK26, STK38L, STRBP, STX6, STYK1, SYNJ2BP, SYT1, SYT11, TAF4B, TBC1D31, TBCE, TDG, TEX9, TIGAR, TM7SF3, TM9SF3, TMEM170B, TMEM177, TMEM33, TNFRSF10A, TRAF3, TRAPPC13, TRIM14, TRNT1, TRPM8, TTC19, TTK, TTLL12, TUFM, UBE2C, UBE2G1, UBE2T, UBR5, UGGT1, UNKL, UQCC6, URB1, USP31, USP44, UTP4, VARS1, VRK1, VSNL1, VWA5A, WDHD1, WDR3, WLS, YIPF6, YKT6, YRDC, ZMAT3, ZMYM1, ZNF107, ZNF273, ZNF398, ZNF566, ZNF57, ZWILCH, ZXDB

Column: pone.0039088.s005.xls-7_UpPGCvs_ECC-Gene_Symbol
Caption: **Table S5**  Complete list of differentially expressed genes in EGCs, ESCs, IPSCs, and ECCs compared to PGCs. (XLS)  Click here for additional data file
Genes (92): ACTA1, AGGF1, ALDH1A2, APCDD1L, APOBEC3B, AQP3, AREG, ARHGAP18, ARID5B, BBOF1, BCL2, BGN, BICC1, CALCRL, CD22, CEMIP, CKM, CNTNAP4, COL1A2, COL5A1, COL6A3, COX6A1, CTSB, DACH1, DKK3, DLC1, DMRT1, DPPA5, EHD2, EID1, EMP1, FAM221A, FBN3, FN1, FRAS1, GAS7, GSTM5, HBB, HBE1, HOXA5, HOXC6, IGFBP4, IGFBP5, ITGA8, KDM6B, KLHL31, LDHA, LMF1, MAGEA4, MAP2, MEIS2, MXRA5, MYH6, MYL2, MYL3, MYOM2, MYOZ2, NKAIN4, NPR3, NR2F2, NT5E, OXSM, PAMR1, PCDH9, PDGFC, PLN, PTGES, PTGR3, RPS11, RPS4Y1, RUNX1, S100A16, S100A6, SGCG, SMARCA2, SOX6, STAU2, STC1, SULT1E1, TGFBI, TMEM176B, TNNC1, TNNT2, TNS1, TPM1, TSHZ2, TTN, UBXN1, XPO7, ZFP42, ZNF436, ZNF703

Column: pone.0039088.s005.xls-8_UpECCvs_PGC-Gene_Symbol
Caption: **Table S5**  Complete list of differentially expressed genes in EGCs, ESCs, IPSCs, and ECCs compared to PGCs. (XLS)  Click here for additional data file
Genes (498): AASS, ABCB7, ABHD12B, ACADSB, ACER3, ACOT7, ACOX1, ACSBG1, ACTR3B, ADSL, AFG2A, AGFG1, AGPS, AGTPBP1, ALS2, ANKEF1, ANLN, ANO5, AP5Z1, APOOL, ARHGEF10, ARPC5L, ASAP1, ASB1, ASCC3, ASMTL, ASPM, ATIC, ATP1A2, AURKA, AUTS2, B3GNT7, BACE2, BAX, BBS9, BCAT1, BCL11A, BEND3, BEND4, BMAL2, BMPR1A, BRCC3, BUB1, C1GALT1, C22orf39, C2CD5, C9orf40, CA14, CAP2, CBS, CBX3, CCDC141, CCM2L, CCNB1, CCNE1, CCNG1, CCNYL1, CCSAP, CCT3, CCT7, CD164, CDC23, CDC6, CDK1, CDK12, CDK6, CELF5, CENPE, CENPN, CEP55, CERS6, CFAP20DC, CFAP298, CHAC2, CHCHD2, CHML, CHMP1B, CKS1B, CKS2, CLTRN, CNKSR2, COBL, COCH, COL13A1, COL24A1, COLGALT2, CPAP, CRABP1, CRLF3, CSE1L, CSTF2, CTPS1, CTPS2, CXADR, CXXC5, CYCS, DCLK1, DDX18, DDX21, DDX31, DENND1B, DEPDC1, DEPDC1B, DFFA, DHTKD1, DIAPH2, DNAH14, DPH5, DPPA2, DPPA4, DRAXIN, ECT2, EEF1E1, EGF, EIF2S3, EIF3B, ELOVL6, EME1, EML1, ENOSF1, ENPP1, ENTREP1, EPHA1, EPRS1, ERAP1, ERI2, FAM169A, FANCI, FANCM, FAR2, FASTKD1, FASTKD4, FBXO22, FBXO28, FDFT1, FGD4, FGF19, FGF4, FGFR1, FILIP1, FKBP4, FLVCR1, FOS, FOXH1, FUS, FUT9, FXR1, FZD3, G2E3, GABRB3, GABRP, GAL, GART, GCDH, GCH1, GCLC, GCLM, GCNT2, GDAP1L1, GDF3, GDPD1, GEMIN5, GIGYF2, GKAP1, GNAL, GPATCH4, GPR19, GPR27, GSPT2, GSTCD, GTF2A2, GTF2E1, GYG2, HACL1, HAUS6, HDAC8, HEY2, HIGD1A, HIP1, HNRNPU, HSD17B12, HSPA4, HSPA4L, HSPA9, HSPD1, IGDCC3, IGF2BP3, IGFBPL1, IGSF11, IL17RD, INA, INSM1, INTS13, IPO7, IQGAP2, IRX2, ITGAV, ITSN1, JADE1, JARID2, JPH3, KCNG3, KCNN2, KCNQ2, KIF14, KIF18A, KIF21A, KIF23, KIF3A, KLHL7, KRAS, L1TD1, LACTB, LAMP1, LARP4, LIN28A, LMNB1, LPAR4, LRRC8B, LRRIQ3, LSM4, LY75, M6PR, MAD2L1, MANEAL, MARK1, MBD2, MCM8, MCOLN3, MDM2, MDN1, ME2, MED7, MEIOC, METTL21A, MGST1, MID1IP1, MIOS, MMAB, MOB3B, MOB4, MPDU1, MPHOSPH9, MRPS25, MRS2, MTFR1, MTHFD2, MUC4, MYBL1, MYCN, MYEF2, MYLIP, NANOG, NAV1, NCAPG, NDC1, NDUFS1, NDUFS7, NES, NFE2L3, NIP7, NLGN1, NLN, NMRK2, NMU, NOP2, NRDC, NUDT16, NUF2, NUP205, NUP210, OLFM1, OPN3, ORC6, OSBPL10, OSBPL11, OSBPL8, OTX2, PACRGL, PAIP2B, PARP1, PARPBP, PCDH8, PCDHB2, PCDHB5, PCSK9, PDCD2, PDE12, PDGFA, PDHA1, PDSS1, PELI1, PFAS, PFKFB2, PHC1, PHF21B, PHKA1, PHLDA2, PIK3R3, PIM2, PIMREG, PIPOX, PIWIL2, PLCH1, PLCXD2, PLEKHH1, PLP1, PMAIP1, PNMA2, PNO1, PNPLA8, PNPT1, POLR3E, POLR3G, POT1, POU5F1B, PPAT, PPM1B, PPP1R1A, PPP2R1B, PRC1, PRKAA2, PRKX, PRODH, PROK2, PROSER1, PRPS1, PRR11, PSMG4, PTCD3, PTCH1, PTPRZ1, PUS7L, QPRT, QSOX2, QTRT1, RAC3, RAP2B, RASEF, RBBP5, RBM26, RBMXL1, RBPMS2, RECQL, RHNO1, RIMKLB, RLIG1, RLIM, RMND5A, RNASEH1, RNF125, RNFT2, ROR1, RPE, RPRD1A, RPS24, RPS6KA6, RPUSD3, RRAS2, RRS1, RUBCNL, SALL1, SALL4, SBK1, SBNO1, SCAF4, SCARA3, SCG3, SCGB3A2, SECISBP2, SEMA6A, SEPHS1, SERBP1, SERTAD4, SEZ6L2, SHCBP1, SHISA3, SHROOM3, SLAIN1, SLC10A4, SLC27A5, SLC35G1, SLC4A11, SLC6A15, SLC7A3, SLITRK5, SMC2, SNRPA1, SNRPN, SOX2, SP8, SPATA17, SPC25, SPIN3, SPRTN, SPTLC2, SPX, SQLE, SSTR1, STAU2, STK26, STK38L, STK4, STRAP, STRBP, STX6, STYK1, SYT1, SYTL2, TACC3, TAF4B, TAFA4, TAFA5, TBC1D31, TBCE, TCF7L1, TDG, TDRD12, TENT5C, TERF1, TGIF1, TIAM1, TIGAR, TM7SF3, TM9SF3, TMEM132B, TMEM170B, TMEM177, TMEM232, TMEM255A, TMEM33, TNFRSF10A, TPTE, TRIM14, TRIM37, TRIM6, TRIML2, TRNT1, TSPAN2, TTC19, TTK, TUBB2B, TUFM, UBE2C, UBE2G1, UBE2T, UBR5, UGGT1, UGP2, UNC13A, UNC5D, UNKL, UQCC6, URB1, USP31, USP44, UTP4, VAMP1, VANGL2, VARS1, VAT1L, VRK1, VSNL1, VWA5A, WDHD1, WDR3, WDR72, WNK3, YIPF6, YKT6, YRDC, ZFR2, ZIC2, ZIC3, ZMAT3, ZMYM1, ZNF107, ZNF207, ZNF208, ZNF257, ZNF273, ZNF398, ZNF415, ZNF492, ZNF560, ZNF566, ZNF57, ZNF578, ZNF600, ZNF677, ZNF678, ZNF682, ZNF721, ZNF738, ZNF93, ZSCAN10, ZWILCH, ZXDB

Column: pone.0039088.s005.xls-9_UpPGCvs_ECC_IPS_ESC-Gene_Symbol
Caption: **Table S5**  Complete list of differentially expressed genes in EGCs, ESCs, IPSCs, and ECCs compared to PGCs. (XLS)  Click here for additional data file
Genes (44): ALDH1A2, APCDD1L, BBOF1, BCL2, BGN, CD22, CKM, CNTNAP4, COL1A2, COL5A1, COL6A3, DLC1, DMRT1, EHD2, FBN3, GSTM5, HBB, HBE1, HOXA5, IGFBP5, ITGA8, KLHL31, LMF1, MXRA5, MYH6, MYL2, MYL3, MYOM2, MYOZ2, NKAIN4, NPR3, NR2F2, PCDH9, PLN, SGCG, SULT1E1, TMEM176B, TNNC1, TNNT2, TNS1, TPM1, TSHZ2, TTN, ZNF703

Column: pone.0039088.s005.xls-10_UpECC_IPS_ESCvs_PGC-Gene_Symbol
Caption: **Table S5**  Complete list of differentially expressed genes in EGCs, ESCs, IPSCs, and ECCs compared to PGCs. (XLS)  Click here for additional data file
Genes (264): AASS, ABCB7, ACER3, ACOT7, ACOX1, ACTR3B, ADSL, AFG2A, AGFG1, AGPS, AGTPBP1, ALS2, ANLN, ANO5, APOOL, ARPC5L, ASCC3, ASPM, ATIC, AURKA, AUTS2, BAX, BCAT1, BCL11A, BEND3, BUB1, C1GALT1, CBS, CCNB1, CCNE1, CCNG1, CCNYL1, CCSAP, CCT3, CCT7, CD164, CDC6, CDK1, CDK12, CDK6, CENPE, CENPN, CEP55, CERS6, CFAP298, CHAC2, CHML, CKS1B, CKS2, CNKSR2, COCH, CPAP, CRLF3, CSE1L, CSTF2, CXADR, CYCS, DDX18, DDX21, DDX31, DEPDC1, DEPDC1B, DFFA, DHTKD1, DIAPH2, DNAH14, DPH5, ECT2, EEF1E1, EIF2S3, EIF3B, ELOVL6, EME1, EML1, EPRS1, ERI2, FAM169A, FANCI, FANCM, FAR2, FASTKD1, FASTKD4, FBXO22, FBXO28, FDFT1, FGD4, FKBP4, FLVCR1, FUT9, FXR1, FZD3, G2E3, GAL, GART, GCDH, GCH1, GCLC, GCLM, GDPD1, GEMIN5, GPATCH4, GSPT2, GSTCD, GTF2E1, HACL1, HAUS6, HDAC8, HIGD1A, HIP1, HNRNPU, HSD17B12, HSPA4, HSPA4L, HSPA9, HSPD1, IGF2BP3, INTS13, IPO7, ITSN1, JADE1, KIF14, KIF18A, KIF23, KIF3A, KLHL7, KRAS, LACTB, LARP4, LMNB1, LRRC8B, LSM4, M6PR, MAD2L1, MARK1, MCM8, MDM2, ME2, MED7, METTL21A, MGST1, MID1IP1, MIOS, MOB3B, MOB4, MPHOSPH9, MRPS25, MRS2, MTFR1, MTHFD2, MYBL1, MYEF2, NCAPG, NDC1, NDUFS1, NDUFS7, NIP7, NLN, NUDT16, NUF2, NUP205, NUP210, ORC6, OSBPL8, PARP1, PARPBP, PDCD2, PDE12, PDHA1, PDSS1, PFAS, PIMREG, PLCH1, PLCXD2, PLP1, PMAIP1, PNO1, PNPT1, POLR3E, POLR3G, POT1, PPAT, PPM1B, PPP2R1B, PRC1, PRKX, PROSER1, PRPS1, PRR11, PTCD3, PTCH1, PTPRZ1, PUS7L, QSOX2, RAP2B, RBM26, RBMXL1, RECQL, RHNO1, RIMKLB, RLIG1, RMND5A, RNASEH1, RPE, RPRD1A, RPS24, RPS6KA6, RRAS2, RRS1, SBNO1, SEPHS1, SERBP1, SHCBP1, SLAIN1, SLC4A11, SLC6A15, SMC2, SNRPA1, SOX2, SPC25, SPIN3, SPTLC2, STAU2, STK26, STRBP, STX6, STYK1, SYT1, TAF4B, TBC1D31, TBCE, TDG, TIGAR, TM7SF3, TM9SF3, TMEM177, TMEM33, TNFRSF10A, TRIM14, TTC19, TTK, TUFM, UBE2C, UBE2G1, UBE2T, UBR5, UGGT1, UNKL, URB1, USP31, USP44, UTP4, VARS1, VRK1, VSNL1, VWA5A, WDHD1, WDR3, YIPF6, ZMYM1, ZNF107, ZNF273, ZNF398, ZNF57, ZWILCH

Column: pone.0039088.s005.xls-11_UpPGCvs_All-Gene_Symbol
Caption: **Table S5**  Complete list of differentially expressed genes in EGCs, ESCs, IPSCs, and ECCs compared to PGCs. (XLS)  Click here for additional data file
Genes (28): ALDH1A2, BBOF1, BCL2, CD22, CKM, CNTNAP4, DMRT1, FBN3, GSTM5, HBB, HBE1, KLHL31, LMF1, MYH6, MYL2, MYL3, MYOM2, MYOZ2, NKAIN4, PCDH9, PLN, SGCG, SULT1E1, TNNC1, TNNT2, TPM1, TTN, ZNF703

Column: pone.0039088.s005.xls-12_UpAllvs_PGC-Gene_Symbol
Caption: **Table S5**  Complete list of differentially expressed genes in EGCs, ESCs, IPSCs, and ECCs compared to PGCs. (XLS)  Click here for additional data file
Genes (20): AGFG1, AGPS, BCAT1, CD164, CXADR, DDX18, EIF2S3, FDFT1, HSPD1, IPO7, KRAS, ME2, MED7, MGST1, NDUFS7, RBM26, RPE, RPRD1A, SPTLC2, TM9SF3
